Gene lists read by software from the paper's tables and supplementary files (Rummagene). Names were converted to human gene symbols, whatever the organism studied; row order is not kept.

Genes (72): ERG, H1-3, PTEN, SAMHD1, FBXW7, XPO1, IDH1, WT1, ABL1, IKZF1, TNFAIP3, CDKN2B, KLF2, ID3, H1-4, KRAS, DNMT3A, MYD88, BTK, TET2, IDH2, CREBBP, JAK1, TCF3, ARID1A, H1-5, CD79A, BTG1, CXCR4, CDKN2A, CD79B, RHOA, PAX5, MAPK1, BIRC3, STAT5B, JAK3, SOCS1, TRAF3, MYC, ASXL1, PHF6, STAT3, CCND3, EGR2, NFKBIE, TRAF2, EP300, CBL, BCL2, NOTCH1, POT1, MAP2K1, NOTCH2, PIK3CA, JAK2, BRAF, H1-2, CARD11, TP53, EZH2, ATM, SF3B1, PLCG2, KMT2D, RUNX1, IL7R, FAT1, NT5C2, NRAS, MAP3K14, KIT
Column: 41375_2024_2375_MOESM5_ESM.xlsx-Table_S1-Unnamed_1

Genes (36): BRAF, NFKBIE, KRAS, KLF2, PTEN, TP53, BIRC3, SF3B1, TET2, TRAF2, ARID1A, CD79A, TRAF3, EGR2, CXCR4, POT1, FAT1, NRAS, ATM, DNMT3A, MAP3K14, ERG, KMT2A, FBXW7, CARD11, STAT5B, EP300, SAMHD1, MAP2K1, CREBBP, CDKN2A, ASXL1, NOTCH1, CD79B, KMT2D, NOTCH2
Column: 41375_2024_2375_MOESM5_ESM.xlsx-Table_S4-Unnamed_3

Genes (36): CD79A, CDKN2A, KRAS, ARID1A, TET2, CXCR4, BRAF, NOTCH2, NOTCH1, NRAS, TRAF3, CDKN2B, BCL2, TRAF2, TP53, STAT5B, KLF2, POT1, CCND3, FBXW7, CARD11, MAP2K1, MYC, ATM, PIK3CA, NFKBIE, TNFAIP3, SF3B1, PTEN, BIRC3, RB1, EGR2, SAMHD1, CCND1, FAT1, KIT
Column: 41375_2024_2375_MOESM5_ESM.xlsx-Table_S5-Table_S5_Table_of_identified_genes_involved_in_genomic_complexity_i_e_over_3_CNVs_per_patient

Genes (45): FAT1, MYC, KMT2D, EGR2, CDKN2B, CD79B, SAMHD1, BIRC3, NOTCH1, KIT, PTEN, FBXW7, MAP2K1, CCND3, TRAF3, KLF2, NFKBIE, CCND1, ASXL1, CDKN2A, KRAS, TRAF2, CXCR4, ATM, DNMT3A, TLDC2, TET2, ERG, BCL2, STAT5B, CD79A, MAP3K14, KMT2A, EP300, PIK3CA, CARD11, SF3B1, NRAS, TP53, BRAF, NOTCH2, TNFAIP3, POT1, RB1, ARID1A
Column: 41375_2024_2375_MOESM5_ESM.xlsx-Table_S6-Table_S6_Association_between_mutations_CNVs_and_MIPI_score; 41375_2024_2375_MOESM5_ESM.xlsx-Table_S8-Table_S8_Association_between_mutations_CNVs_and_overall_response_rates_OR; 41375_2024_2375_MOESM5_ESM.xlsx-Table_S9-Table_S9_Association_between_mutations_CNVs_and_complete_remission_rates_CR

Genes (44): DNMT3A, CD79A, NRAS, CCND3, STAT5B, NOTCH1, TET2, TRAF3, CCND1, CD79B, MAP2K1, RB1, ASXL1, ARID1A, KLF2, EP300, MYC, PTEN, ERG, TLDC2, MAP3K14, NFKBIE, KRAS, POT1, KIT, EGR2, TP53, CDKN2B, PIK3CA, FAT1, ATM, SAMHD1, BCL2, CXCR4, TNFAIP3, KMT2D, BIRC3, FBXW7, BRAF, CARD11, CDKN2A, TRAF2, NOTCH2, SF3B1
Column: 41375_2024_2375_MOESM5_ESM.xlsx-Table_S7-Table_S7_Association_between_mutations_CNVs_and_Ki67

Genes (35): SF3B1, MYC, CDKN2B, EGR2, MAP2K1, SAMHD1, PTEN, BIRC3, BCL2, KMT2D, KIT, CARD11, BRAF, NFKBIE, ARID1A, RB1, TRAF2, NOTCH2, KLF2, FBXW7, KRAS, CD79A, TLDC2, TP53, ATM, NOTCH1, CCND3, FAT1, TNFAIP3, NRAS, POT1, CXCR4, CDKN2A, PIK3CA, CCND1
Column: 41375_2024_2375_MOESM5_ESM.xlsx-Table_S10-Table_S10_Association_between_mutations_CNVs_and_Failure-free_survival_rates_FFS; 41375_2024_2375_MOESM5_ESM.xlsx-Table_S10-Unnamed_7; 41375_2024_2375_MOESM5_ESM.xlsx-Table_S12-Table_S12_Association_between_mutations_CNVs_and_overall_survival_rates_OS; 41375_2024_2375_MOESM5_ESM.xlsx-Table_S12-Unnamed_8

Paper: PMC11588657
